Gene lists read by software from the paper's tables and supplementary files (Rummagene). Names were converted to human gene symbols, whatever the organism studied; row order is not kept.

Genes (980): A2M AARD AASS ABCB6 ABCC4 ABHD17C ACAT1 ACAT2 ACOT12 ACSL1 ACSS2 ACVR1C ADAM19 ADAM22 ADAM9 ADAMTS1 ADAMTS7 ADCY1 ADCY9 ADGRA3 ADGRG1 ADGRG2 ADISSP ADM2 AFAP1 AFG2A AGAP1 AGRN AHCY AIM2 AK4 ALDH1B1 ALKBH2 ALOX5AP ALPK3 ANG ANK2 ANK3 ANKLE1 ANKRD33B ANKRD34A ANKRD37 ANKRD7 AP1S3 APBA1 AR ARG2 ARHGAP10 ART3 ASCL1 ASMT ATAD3A ATAD3B ATF3 ATIC ATP12A ATP2A2 ATP7B ATP9A ATRNL1 B3GAT1 B3GNT4 B4GALNT1 B4GALT2 BATF BATF2 BATF3 BCAR3 BCAT1 BCL2L10 BCL2L14 BEND3 BEND6 BICC1 BLK BLVRA BMAL2 BMERB1 BOLA2 BOP1 BPGM BRICD5 BRIX1 BTBD19 BTG2 BTG3 BYSL C17orf58 C1QBP C1orf21 C2CD4D C2orf66 C3 C3orf52 C4orf50 C8orf88 CACNA1D CACNA2D1 CADM1 CALHM6 CAPN14 CARD14 CCDC112 CCDC181 CCDC184 CCDC39 CCDC50 CCDC74B CCDC86 CCL3 CCL3L3 CCL4 CCL4L2 CCND2 CCNI2 CCNO CCR3 CCR6 CCT4 CCT5 CD200R1 CD300A CD300C CD300LD CD33 CD69 CD70 CD74 CD80 CD86 CD93 CDC20B CDC25A CDC50B CDC6 CDH17 CDK4 CDK5R1 CDKN1A CDON CDRT4 CEACAM1 CEND1 CENPX CEP15 CFAP210 CFAP57 CFAP96 CFH CHD7 CHDH CHN2 CHRNA5 CHRNA9 CHST10 CIITA CISH CKAP4 CLCF1 CLDND2 CLEC4F CLU CLUH CMSS1 COA7 COL5A2 COL6A5 COLGALT2 COPRS COX20 COXFA4L2 CPNE5 CPNE8 CPVL CRACD CREG1 CRELD2 CRLF1 CRLF2 CRMP1 CRYBG3 CSF2RA CST7 CTDSPL CTH CTNNAL1 CTPS1 CTSH CTSV CTTNBP2NL CX3CR1 CXADR CXCL10 CXCL2 CXCL3 CXCL8 CXCR4 CYB561 CYCS CYP19A1 CYP1A1 CYP27B1 CYP51A1 CYRIA CYSTM1 DAPK1 DBNDD2 DCBLD1 DCLK2 DCTPP1 DCUN1D3 DDIT4 DDIT4L DDN DDR2 DDX10 DDX21 DECR2 DENND2B DENND3 DENND5B DESI1 DGAT2 DHCR24 DHCR7 DHRS11 DKC1 DLG5 DMD DMGDH DMPK DMRT2 DMWD DMXL2 DNAJA1 DNAJC12 DNAJC6 DOCK4 DOCK7 DRAM1 DSEL DST DTHD1 DUSP1 DUSP14 DUSP2 DUSP3 DUSP5 DUSP6 DUSP8 DZIP1 EBI3 EBNA1BP2 EBP EDNRA EEF2KMT EGR1 EGR2 EHD4 EIF2B3 ELL2 ELOVL4 ENC1 ENO2 ENPEP ENPP2 ENPP6 EOGT EOMES EPAS1 EPB41L4A EPB41L4B EPDR1 EPGN EPN2 EPOP ETV1 ETV4 ETV7 EVC EVC2 EVI5 EXD2 EXOSC4 F2RL2 F8 FABP5 FAM162A FAM167A FAM169A FAM171B FAM219A FAM234B FAM90A1 FAM9B FARP2 FARSB FASN FCGR3A FERMT1 FGD6 FGF2 FGR FIGNL1 FJX1 FKBP4 FKBP9 FMNL2 FN1 FOS FOSB FOSL1 FOXA2 FOXP4 FREM2 FRG2 FRMD4B FRMD6 FRY FZD7 GAD1 GADD45G GALNT3 GALNT8 GARS1 GATM GCA GCAT GCNT2 GCSAM GCSH GDE1 GDPD5 GEM GFOD1 GJA3 GJB2 GJB6 GLB1L2 GLDC GLI2 GNA11 GNA15 GNAZ GNB4 GNL3 GNPNAT1 GOLM1 GPATCH4 GPI GPNMB GPR141 GPR153 GPR160 GPR27 GPR3 GPR63 GPR84 GPR87 GPRIN1 GRPEL1 GTPBP4 GUCA1B GZMB GZMH GZMK HAUS7 HBEGF HDGFL3 HECW2 HHLA2 HILPDA HK2 HLA-DMA HLA-DMB HLA-DOA HLA-DOB HLA-DPA1 HLA-DPB1 HLA-DQA1 HLA-DQA2 HLA-DQB1 HLA-DRA HLA-DRB1 HLF HLX HMGCS1 HMSD HOXA1 HOXB9 HOXC4 HPDL HS3ST1 HS6ST1 HSD17B12 HSF5 HSP90AA1 HSP90AB1 HSPA4L HSPA5 HSPA6 HSPA8 HSPBP1 HSPD1 HSPE1 HSPH1 IARS1 ICAM1 IDH3A IER3 IFI30 IFNG IFNL1 IFNLR1 IFRD2 IFT57 IGFBP4 IGLL1 IGLON5 IGSF3 IL10 IL12A IL13 IL15 IL15RA IL17RB IL1A IL2RA IL3RA IL4 IL5 IL6 ILDR1 IMMP2L INSRR IPO4 IRF4 IRX3 IRX5 ISL2 ISOC2 ITGA8 ITGB1 ITSN1 JADE3 JAKMIP2 JAM2 JCAD JUN JUNB KBTBD11 KCNA2 KCNA6 KCNJ2 KCNK1 KCNK13 KCNMA1 KCTD3 KIAA0408 KIF3A KL KLHL23 KLRD1 KLRG1 KNDC1 KRABD3 KREMEN1 KRT1 KTI12 KYNU LAMC1 LANCL3 LDHA LDLRAD3 LGMN LGR6 LHFPL6 LIF LIFR LIMA1 LIN7A LONP1 LONRF2 LOXL1 LOXL3 LRFN2 LRFN4 LRP11 LRP2BP LRP8 LRRC26 LRRC32 LTA LURAP1L LYAR LYPD6B MACIR MAF MAK16 MAN1C1 MANF MAOA MAP1LC3A MAP3K21 MAP6 MAP6D1 MAPK6 MAPK8 MAPT MARVELD1 MATN4 MB21D2 MBOAT2 MCOLN3 MED12L MEP1B MET METAP1D METRNL METTL1 MFSD2A MIIP MIOX MIX23 MMP9 MPV17L2 MPZL1 MREG MRM1 MRPL12 MRTO4 MSANTD3-TMEFF1 MSC MSMO1 MT1G MTCL3 MTHFD1L MTHFD2 MTX2 MYBBP1A MYBL1 MYC MYH15 MYH7 MYL12BP2 MYLK MYO1B MYO1D MYO3B MYO6 N4BP3 NANP NBPF15 NCKAP1 NCS1 NDUFAF4 NEIL2 NEK3 NETO2 NFIA NIPAL2 NKG7 NKX3-1 NLGN1 NLGN4Y NLN NME1 NME4 NOCT NOD2 NOL3 NOL6 NOLC1 NOP16 NOP56 NOVA2 NPDC1 NPIPB11 NPIPB12 NPIPB13 NPM1 NPM3 NR3C2 NR4A1 NR6A1 NRG2 NRIP3 NSDHL NSUN7 NT5DC2 NT5DC3 NTRK2 NUCLEOLIN NUDCD1 NUDT8 NUGGC NUMBL OASL OCRL ODAPH ODC1 OLAH OLFM1 OLFM4 OSBP2 OSBPL10 OSM OTOF P2RX5 P4HA1 PA2G4 PAICS PAK1IP1 PAK3 PALLD PALM2AKAP2 PAM16 PANX2 PAPLN PCBP3 PCDH8 PCDHGA11 PDCD1 PDCD2L PDF PDGFD PDGFRA PDIA5 PER2 PES1 PEX5L PEX7 PFAS PFDN2 PGAM4 PGAM5 PGLYRP3 PGLYRP4 PGM5 PHACTR1 PHF21B PHKA1 PHLDA2 PI16 PIK3CB PIK3R3 PINX1 PIP4P2 PIR PKIG PLA2G4A PLA2G4C PLCG2 PLD6 PLEK PLEKHA5 PLEKHG1 PLXDC2 PLXNA1 PLXNC1 PLXND1 PMAIP1 PNO1 PNPT1 PODXL POLD2 POLR1C POLR1G POLR3G POMGNT2 POPDC1 PPAN PPARG PPARGC1B PPAT PPID PPIF PPM1L PPP1R14B PPP1R15A PPP2R2B PPP4R4 PPRC1 PRDX1 PRDX4 PRKCE PRLR PRMT1 PRMT5 PROB1 PROK2 PROS1 PRR5L PRRG4 PRSS21 PSAT1 PSMC3IP PSPH PTGDR PTGS2 PTH2R PTK2 PTN PTPDC1 PTPN13 PTPN20 PTPN3 PTPRK PTPRM PTRH1 PTRH2 PUDP PUM3 PUS1 PUS7 PVR PWP2 PYCR1 PYCR3 RAB20 RAB27B RAB39A RAD51C RAI14 RAPGEF5 RASGRP3 RBFA RBFOX2 RBM47 RBPJL RBPMS RCAN2 RCL1 RCN1 RDH10 RGL1 RGS1 RGS13 RGS16 RGS2 RHEBL1 RHOB RIMKLA RIOX2 RMND5B RNASE4 RNASE6 RND1 RNF103-CHMP3 RPF2 RPL22L1 RPP25 RRP12 RRP15 RRP9 RRS1 RUNX1 RUVBL1 S1PR5 SAMD4A SAPCD1 SAV1 SCARB1 SCARB2 SCD SCML2 SCPEP1 SDF2L1 SEC11C SECTM1 SELENOI SELENOK SEMA5A SEPTIN3 SERPINB8 SESTD1 SETD7 SFT2D1 SFXN4 SGCB SGK1 SGPP2 SH2B2 SH2D2A SH3RF1 SHC4 SIGLECL1 SIK1 SIM1 SIX1 SIX3 SIX4 SLC10A1 SLC16A1 SLC16A6 SLC17A9 SLC1A5 SLC25A19 SLC25A29 SLC25A32 SLC25A33 SLC25A37 SLC25A4 SLC26A11 SLC26A4 SLC27A2 SLC27A5 SLC29A1 SLC2A6 SLC2A9 SLC35D3 SLC35E4 SLC35F2 SLC35F3 SLC35G2 SLC39A14 SLC41A2 SLC43A3 SLC4A11 SLC4A4 SLC5A6 SLC7A1 SLC7A11 SLC7A5 SLC8A1 SLC9A7 SLCO4C1 SLCO5A1 SMIM38 SMIM43 SMYD5 SNX24 SNX30 SOCS1 SOCS2 SOCS3 SORD SORT1 SOWAHA SPATA24 SPATS2L SPDYE3 SPIRE1 SPOCK1 SPON1 SPON2 SPR SPRED2 SPTA1 SPTBN5 SRM SRXN1 ST8SIA1 ST8SIA6 STAMBPL1 STEAP1B STK3 STON1 STRIP2 STXBP6 STYK1 SYBU SYDE2 SYNGR3 SYNM TAF1A TAF4B TBC1D12 TBX20 TCF4 TCP1 TDRD7 TENT5A TERT TEX15 TFEC TGFBR3L THEM5 THY1 TIGD4 TLR3 TM4SF19 TMA16 TMED7-TICAM2 TMEM117 TMEM150B TMEM178A TMEM178B TMEM200A TMEM201 TMEM244 TMEM273 TMEM97 TMEM98 TMOD1 TMTC1 TMTC2 TNF TNFRSF10A TNFRSF10D TNFRSF11A TNFRSF11B TNFRSF19 TNFRSF4 TNFRSF8 TNFRSF9 TNFSF9 TNS4 TOMM40 TOX TOX2 TPRG1 TRAM2 TRAP1 TRAT1 TRERF1 TRIB3 TRIM43 TRIM43B TRMT5 TRMT6 TRMT61A TRPA1 TRPC1 TRPM6 TSEN2 TSKU TSLIG3A TSLP TSPAN15 TSR1 TTC16 TTLL4 TVP23A TXNDC5 UAP1 UBE2D4 UCK2 ULBP1 ULBP2 UNC13B URB2 USP13 UST UTP14C UTP20 UTP4 UTS2B VARS1 VASH2 VLDLR VNN1 VPS37C VWDE WDR3 WDR4 WDR43 WFDC1 WFS1 WNT5B WNT8B XDH XK YBX3 YRDC ZBED2 ZBTB32 ZC3H12C ZDHHC23 ZEB2 ZFP36 ZFP69B ZNF215 ZNF239 ZNF280B ZNF280C ZNF485 ZNF532 ZNF593 ZNF670
Column: jitc-13-9-s005.xlsx-up_and_down_regulatated_genes-Supplementary_Table_5_mRNA-seq_analysis_upregulated_genes_and_downregulated_genes

Genes (635): ABCA1 ABCA7 ABCB1 ABCD1 ABHD8 ABLIM1 ABLIM3 ABTB1 ABTB3 ACSS1 ACTG2 ADAD2 ADAMTS10 ADCY6 ADGRA2 ADTRP AEBP1 AFAP1L2 AHNAK2 AICDA AIRE AK1 AK8 AK9 AKAP5 AKR1C2 ALPK1 AMOTL2 ANK1 ANXA4 ANXA9 APBB1IP APBB2 APOBR APOLD1 AQP3 ARAP3 ARB2A ARHGEF4 ARMCX2 ARMH1 ARRB1 ARRDC2 ARRDC4 ATG9B ATP10A ATP6V0A1 ATP6V1G1 ATP8A2 ATP8B2 AXL B3GNT8 BACH2 BAIAP2L1 BCAM BCAR1 BCAS4 BCL2L11 BCL2L15 BEX4 BIN1 BRD3 BTG1 C11orf21 C13orf46 C16orf86 C1QTNF6 C2CD2 C2orf81 CA6 CACHD1 CACNA1E CACNA2D2 CALHM1 CAMK1 CAMK2D CAMK4 CAPG CAPN12 CARMIL1 CASP10 CAVIN1 CBLB CC2D2B CCDC106 CCDC121 CCDC180 CCDC69 CCDC88A CCL22 CCND1 CCNG2 CD101 CD226 CD24 CD248 CD27 CD38 CD52 CD68 CD7 CD79A CD79B CD8B CD8B2 CDC25B CDC42BPG CDCP1 CDH23 CDIP1 CDKN1B CDKN2C CDKN2D CEACAM21 CFAP95 CFAP97D2 CFP CHD5 CHIT1 CIDEB CLDN5 CLEC2B CLIC3 CLIP2 CLMB CLNK CNN3 CNOT6L COL18A1 COL6A1 COL6A2 COL6A3 CPAMD8 CPE CPM CPXM1 CREBRF CROCC CSGALNACT1 CTNNBIP1 CTSF CUX1 CXXC5 CYS1 DAB1 DBN1 DEPTOR DHRS3 DLG4 DNAI2 DNASE1 DNMBP DNMT3A DOK6 DPEP2 DPY19L4 DPYSL5 DSCAML1 DUSP16 DYRK2 DYSF EEIG1 EFHC2 EHD1 EHD2 ELAPOR2 EPB41 EPHA2 EPHB6 EPS8 ERBB3 ESPN ETS1 EVA1B EVPL F2RL3 F5 FAM110C FAM124B FAM220A FAM81A FBXL16 FBXO17 FBXO27 FCER1G FCGBP FCGRT FCMR FES FGD3 FGFR1 FHIT FHL3 FKBP10 FKBP5 FLNC FMN1 FOXO1 FOXP1 FOXP3 FRAT1 FRK FSIP2 FUCA1 FUT7 FXYD1 FXYD2 FYB1 GAGE1 GAGE12G GALNT2 GAS6 GAS7 GBP5 GCNA GFPT2 GIMAP1 GIMAP2 GIMAP4 GIMAP6 GIMAP7 GIMAP8 GIPC3 GLIPR1 GLT1D1 GNAI1 GNG4 GNLY GOLIM4 GPA33 GPC2 GPR146 GPR155 GPR34 GPR82 GRAMD4 GRAP GSTM1 GSTM2 H2AC11 H2AC6 HACD1 HAVCR1 HAVCR2 HECA HEMGN HPSE2 HRH4 HS3ST3B1 HSPG2 HVCN1 ICA1 ICAM4 ID1 ID3 IER5L IFITM10 IGF1R IL16 IL23A IL7R IMPG2 INAVA ING4 INMT INPP5A INPP5D IPCEF1 ITGA1 ITGA6 ITGAD ITGAE ITGAM ITGAX ITIH3 JAML JUP KANK1 KANK3 KCNH3 KCNQ1 KCTD7 KIAA0513 KIAA1217 KIR2DL4 KIT KLF13 KLF2 KLF3 KLF8 KLHL24 KLHL33 KLRC1 KLRC2 KLRC3 KLRC4 KLRC4-KLRK1 KLRK1 KRT18 KRT2 KRT72 KRT79 KRT8 LAIR1 LAIR2 LAMB3 LAPTM5 LAT2 LAYN LBH LDHAL6B LDLRAD4 LDLRAP1 LEF1 LEPROTL1 LHPP LIME1 LIMS2 LINGO3 LIPC LMTK1 LOXHD1 LRP5 LRRC56 LRRN3 LTBP3 LYN LZTFL1 MACC1 MAGEA4 MAML2 MAML3 MAPRE2 MGAT3 MGAT4A MGAT5 MGAT5B MINDY1 MKRN3 MLC1 MMEL1 MMP11 MPIG6B MPP7 MPZL2 MS4A1 MSRA MTMR11 MTSS1 MUC20 MYH10 MYLK4 MYO15B MYO1E MYOM1 MYT1 NATD1 NAV2 NBL1 NCAM1 NCOR2 NCR2 NDN NEBL NECTIN2 NEDD4L NEK11 NELL2 NFATC1 NFATC3 NHS NLRP6 NMT2 NOSIP NOTCH2NLC NPM2 NPTXR NRCAM NREP NRIP1 NSG1 NT5E NTRK1 NUCB2 OCLN OLFM2 OR10G2 OR2A1 OR2A42 ORAI3 OTUD1 OTULINL P2RX1 P2RX4 PACS1 PATJ PAX5 PBX3 PBXIP1 PCED1B PCMTD2 PCSK5 PDE3B PDE6G PDK2 PEAK1 PELI2 PFKFB2 PHEX PHYHD1 PIK3IP1 PIK3R5 PIK3R6 PINK1 PITPNC1 PITPNM2 PLAC8 PLAG1 PLCH2 PLEKHA1 PLEKHG5 POU2AF1 POU2F2 PPFIBP2 PRAG1 PRAM1 PRAME PREX1 PRF1 PRKAR1B PRKCA PRKCZ PRKD3 PRKG2 PRMT2IP PROCR PRODH PRR5 PRR5-ARHGAP8 PRX PSD3 PSTPIP2 PTCH1 PTGS1 QRICH2 RAB11FIP4 RAB13 RAB31 RAB38 RAB43 RADIL RALGPS2 RAMP1 RASA3 RASGEF1A RASGRF2 RASGRP2 RASSF3 RCAN3 RCSD1 REG4 RENBP RETREG1 RFLNB RFX2 RFX8 RGPD1 RGPD2 RGS10 RIC3 RIMS2 RIN3 RIPOR2 RNF130 RNF144B ROBO1 RORC RPS6KA3 RUSC2 SAMD12 SASH1 SATB1 SBK1 SCML4 SCRN1 SEC14L6 SELL SEMA6C SENP7 SERINC5 SERPINB6 SERPINB9 SH3BGRL2 SHF SHISAL2A SIGLEC12 SIGLEC15 SLC12A6 SLC12A7 SLC14A1 SLC14A2 SLC16A14 SLC16A5 SLC27A1 SLC29A3 SLC37A2 SLC40A1 SLC44A2 SLC6A16 SLFN5 SMIM10 SMIM10L2A SMIM35 SNAI3 SORL1 SOX4 SPACA9 SPATC1L SPIN3 SPOCK2 SPRY1 SPSB1 SPTBN1 SPTBN2 SRC SRGAP3 SSBP3 SSTR3 STAP1 STARD5 STK38 SULT1B1 SUOX SUSD3 SYNE2 SYNGR1 SYNJ2 TANC2 TBC1D8 TCF7 TCP11L2 TDRD12 TESPA1 TET1 TGM5 THBS1 THEM4 THNSL2 THRA TIFA TIMD4 TIMP1 TIMP2 TIPE1 TIPE2 TJP3 TLE1 TLR2 TLR6 TMC6 TMEM106B TMEM169 TMEM204 TMEM220 TMEM38A TMEM63A TMPRSS11E TMT1A TNFSF13B TPM2 TRABD2A TRAF3IP2 TRANK1 TRIB2 TRIM73 TRIM9 TRIO TSKS TSPAN32 TSPAN4 TTC24 TTYH2 TTYH3 TXK TXNIP TZMP1 UBASH3B UBE2F UBL3 UBXN10 UBXN11 UCHL1 UCP2 UNC45B UROC1 USP44 USP51 USP53 VCL VIPR1 VMAC VSIG1 VSIR VWA2 WDFY4 WDR81 WFDC3 WHRN WNT11 YPEL5 ZBTB7C ZFP28 ZIK1 ZMAT1 ZNF117 ZNF284 ZNF300 ZNF334 ZNF347 ZNF358 ZNF362 ZNF501 ZNF516 ZNF540 ZNF541 ZNF572 ZNF610 ZNF667 ZNF683 ZNF704 ZNF709 ZNF75D ZNF853 ZNF888 ZSCAN30
Column: jitc-13-9-s005.xlsx-up_and_down_regulatated_genes-Unnamed_1

Genes (666): ABCC2 ABCC3 ABO ABRACL ACER1 ACOXL ACSF3 ACSL3 ACSS2 ACVRL1 ADAM32 ADAMTS7 ADAMTSL1 ADARB1 ADARB2 ADCY1 ADGRL3 AFAP1 AFAP1L2 AFG1L AGAP1 AGBL1 AGBL4 AGPAT4 AGTPBP1 AK7 AKAP13 AKAP5 ALG6 ALK AMPD3 AMZ1 ANAPC11 ANKFN1 ANKRD10 ANKRD30A ANKRD30BL ANKS1B ANO1 ANO2 ANXA11 AP3D1 AP3S2 AP4E1 APOBEC3A ARC ARHGAP21 ARHGAP32 ARHGAP45 ARID1B ART1 ASAP2 ASIC2 ASMT ASPHD2 ATAD3B ATG10 ATOSB ATP10B ATP13A4 ATP2A1 ATP2C2 ATP5ME ATP9B ATRN ATXN1 ATXN7L1 AUTS2 BAGE5 BAIAP2L1 BANP BASP1 BCKDK BCL11B BCO1 BEST4 BPIFA2 BSG C12orf60 C14orf39 C1orf159 C4orf51 CACNA1B CACNA1C CACNA1E CACNA2D3 CACNB4 CALB2 CALY CAMK2A CAMTA1 CARD11 CARD14 CARS2 CASP7 CBL CCDC170 CCDC38 CD247 CDH4 CDH9 CDK9 CEBPE CELF4 CENPP CEP128 CEP170B CFAP20DC CFAP251 CFAP46 CFAP74 CHGB CHUK CLEC16A CLIC5 CLINT1 CLIP2 CLMN CLPTM1 CLVS1 CLYBL CMIP CMTM8 CMTR1 CNTLN CNTN4 CNTNAP2 COG3 COL19A1 COL22A1 COL6A5 COLEC11 COLGALT1 COPG2 CORO7-PAM16 CRACDL CREB3L3 CREB5 CRISPLD2 CRPPA CRTAC1 CRYBG2 CRYL1 CSF2RA CSH2 CSMD2 CST9L CT45A7 CTNNA3 CTNNBIP1 CTRB2 CUL1 CUX1 CYB5R2 CYRIA D2HGDH DAAM2 DCBLD2 DCLK2 DCPS DEFB124 DENND3 DGKG DGKI DHX34 DHX8 DIP2C DIPK2B DIS3L2 DISC1 DLEC1 DLG2 DLGAP2 DMRT1 DNAH8 DNAJC25 DNMBP DOCK1 DOCK3 DOCK7 DPP6 DPYSL2 DRAP1 DUSP16 EBF3 EBNA1BP2 EDARADD EEF1G EGFR EIPR1 ELAPOR1 ELOC EML6 ENC1 ENPEP ENPP6 EPB42 EPHA8 EPN2 ERC1 ERCC2 ERP44 EVI5 EVL EXD3 EXOC6B EXTL3 FAM167A FAM20A FAM90A10 FANK1 FBRSL1 FBXL20 FBXO10 FER FER1L6 FGD1 FGD3 FHOD3 FLACC1 FLYWCH1 FNDC3A FOXK1 FOXP2 FRK FUBP3 GABBR2 GABRB3 GABRG3 GADL1 GAGE12F GAK GALNT13 GALNT15 GALNT18 GALNT9 GAN GAS2 GDF1 GDF3 GFRA2 GLI2 GLT8D2 GMDS GNA11 GNAL GOLGA7 GPHRB GPR157 GPR20 GPR78 GREB1 GRID1 GRK5 GRM1 GRM4 GSE1 GSTM2 HAVCR2 HCN2 HDAC4 HHAT HHIPL1 HMCN2 HPSE2 HRNR HS3ST1 HS6ST3 HUNK HUS1B HYDIN IFT54 IGDCC4 IGF2BP2 IL10RB IL12RB1 IL15 IL17D IL1RAPL1 INIP INPP4B INPP5A INSR IQCE IQCK IRF2BP1 ITGA9 ITIH5 JAG2 JRK KANSL1L KCNH4 KCNH6 KCNIP4 KCNK2 KCNQ1 KCNQ4 KCNS1 KCNT2 KIAA0232 KIF16B KIF1A KIFC3 KIR2DL4 KIRREL3 KLF13 KLHL29 KLHL32 KMT5A KNDC1 KRABD3 LAMA2 LANCL2 LBR LBX1 LCT LDHB LDLRAP1 LGI3 LHFPL6 LIMK1 LMF1 LMTK1 LMX1A LOXL1 LRFN5 LRIG2 LRP5 LRRC4C LSM14B LY6L MACF1 MACROD2 MAD1L1 MAP1LC3B2 MAP3K14 MAPK4 MARK4 MBOAT1 MBP MCF2L2 MEGF6 METTL16 MGAM2 MLC1 MLIP MMP26 MPP2 MPPED1 MRM2 MROH2B MRPL23 MRS2 MRTFA MS4A18 MSH6 MUC16 MUC2 MUC21 MUC4 MXRA8 MYO10 MYO1A MYO3B MYO7A MYOM3 MYT1 NACC2 NAV2 NAV3 NBPF10 NBPF15 NBPF26 NCAM1 NCAPD3 NCAPG2 NCMAP NCOR2 NDUFA10 NDUFAF1 NDUFC2-KCTD14 NEURL1 NF2 NHSL1 NINL NIPBL NKAIN2 NMNAT3 NOC4L NOVA2 NPAS2 NPIPA8 NPIPB2 NR6A1 NRG1 NRXN3 NTM NUMB NXPH1 OAF OPCML OR9G1 OSBP2 OTOS OVOL2 P2RY8 P3H4 PAH PAPSS1 PARVA PAX6 PAX8 PBLD PCDHA4 PCDHGA4 PCSK5 PDCD10 PDE10A PDE3A PDZRN3 PGCKA1 PHACTR2 PHACTR3 PHF21B PHLPP1 PI4K2A PIAS2 PIEZO2 PIK3AP1 PIRT PKP3 PLA2G2E PLCL2 PLD5 PLEC PLEKHA6 PLEKHG1 PLEKHG4B PLXNA4 PMEPA1 PMS2 POLN POLR1F POMT2 POP4 PPARGC1A PPP2R2C PPP2R2D PPP2R3A PRC1 PRELID2 PRKCA PRKCZ PRKD1 PRKG1 PRKN PRLH PRMT2IP PROS1 PRR23D1 PRR5 PSD3 PSD4 PSKH1 PSMD3 PSPC1 PTPN21 PTPRN2 PTPRQ PTPRS PUF60 PXYLP1 QRICH2 RAB11FIP3 RAB43 RAD21L1 RAD51B RADIL RAMACL RARA RASA3 RASGRF1 RASGRF2 RBM19 RBM33 RBM5 RBM6 RBPMS REC8 REM1 RERE RFNG RHCG RIMS3 RIPOR3 RNF103-CHMP3 RNF115 RNF223 RNF24 RNFT2 RNLS RPH3AL RRP12 RSPH10B2 RTP5 RUNX3 S100A11 S100A8 SAMM50 SBK2 SCAI SCG5 SELENOO SELENOP SEMA5A SH3RF3 SHANK2 SHANK3 SHC2 SHC3 SIMC1 SLC22A3 SLC24A3 SLC25A29 SLC26A7 SLC2A9 SLC35F1 SLC35F4 SLC4A4 SLC66A2 SLIT1 SLX9 SMOC1 SMOC2 SMOX SMYD3 SNRPD3 SNTB1 SNTG2 SNX29 SORBS1 SORBS2 SORCS2 SOX6 SPATA22 SPATA6 SPIDR SPIRE1 SPOCK1 SPTAN1 SSX1 ST3GAL3 ST7 ST8SIA1 STK3 STRADB STXBP5 SULF2 SUMO3 SUN2 SYK SYN3 SYT9 TAF4 TAFA1 TAFA2 TAFA5 TAGLN3 TBC1D16 TBC1D22A TBX1 TCERG1L TDRD15 TDRP TEK TENM2 TENM4 TENT4A TESK1 TET2 TEX11 TEX19 TFCP2L1 THBS2 THOC3 THOP1 THSD4 TICAM1 TLE1 TLK2 TLN2 TM2D3 TMEM132D TMEM14B TMEM242 TMEM255B TNFRSF10B TOP1MT TP53AIP1 TP53TG3D TP53TG3E TPH2 TRAF3 TRARG1 TRIM2 TRIM24 TRIM51G TRIM59 TRIO TRPC3 TRPC6 TRPM2 TSC22D2 TSHZ2 TSNARE1 TSPAN15 TSPY4 TSPY9 TTBK1 TTC34 TTLL1 TUBGCP3 TULP4 UBASH3A UBE2E2 UBE3D UBE4A UGGT2 ULK4 UNC80 USB1 USH2A USP17L18 USP17L21 USP17L28 USP43 UTP4 VAT1L VAV2 VPS18 VSTM2B VTI1A VWA3B VWA8 WDR27 WNK2 WNT2B WNT3A WNT8A XYLB ZBED11 ZBTB7C ZC3H12A ZCCHC14 ZCCHC24 ZG16B ZMYND11 ZNF100 ZNF160 ZNF208 ZNF236 ZNF333 ZNF346 ZNF423 ZNF710 ZNF717
Column: jitc-13-9-s007.xlsx-Sheet1-Supplementary_Table_7_CUT_TAG_analysis_of_KMT5A_Knockout_and_CTRL_CD8_T_cells

Genes (1209): A4GALT ABCA8 ABCB4 ABCB5 ABCC4 ABCG1 ABCG5 ABLIM2 ABR ACACB ACER2 ACSM2B ACSS1 ACTA1 ACTN2 ACTR1A ACY3 ADAM12 ADAM18 ADAM9 ADAMTS12 ADAMTS14 ADAMTS17 ADAMTS2 ADAMTS3 ADAMTSL1 ADAP1 ADARB1 ADARB2 ADGB ADGRA1 ADGRB1 ADGRG1 ADIG ADPRHL1 AFF1 AFF3 AFG2A AGAP1 AGAP3 AGAP9 AGBL4 AGFG1 AGO2 AGPAT3 AGRN AGTPBP1 AHCYL2 AIPL1 AJAP1 AK3 AK5 AKAP6 AKAP7 AKR1A1 AKR1C3 AKR1C8 AKR1E2 AKT2 ALLC ALMS1 AMIGO3 AMPD3 ANAPC2 ANKFN1 ANKRD11 ANKRD30A ANKRD30BL ANO3 ANO4 ANO7 ANO9 ANTXR1 AOAH APAF1 APBA1 APBA2 APBB2 AQP12A ARHGAP11B ARHGAP20 ARHGAP22 ARHGAP23 ARHGAP24 ARHGAP40 ARHGEF10L ARHGEF28 ARHGEF7 ARID1B ARK2C ARMC3 ARMH3 ARMH4 ARSB ART1 ASB13 ASIC3 ASPG ASPNAT ASPSCR1 ASTN2 ATCAY ATG16L1 ATP10B ATP11A ATP12A ATP13A4 ATP1A3 ATP2C2 ATP9B AVEN AZIN2 B3GAT1 B3GLCT BACH2 BAG3 BAHCC1 BCAS4 BCAT2 BMERB1 BMP2 BOK BORCS5 BRF1 BRSK2 BTBD9 C10orf67 C12orf75 C13orf42 C14orf180 C16orf95 C1QTNF8 C2CD3 C2orf76 CA10 CA5A CACNA1A CACNA1B CACNA1C CACNA1D CACNA1E CACNA1I CACNA2D4 CACNB4 CACNG2 CALCB CALCOCO1 CALD1 CALN1 CAMK2G CAMSAP1 CAMTA1 CAPN11 CASKIN1 CASTOR2 CBLB CC2D1A CCBE1 CCDC14 CCDC178 CCDC187 CCDC190 CCDC39 CCDC61 CCDC7 CCDC88C CCN4 CCNG2 CCNL2 CD109 CD22 CD28 CD5 CD74 CDC42EP1 CDCA8 CDH13 CDH2 CDH23 CDH4 CDH5 CDH9 CDHR2 CDK14 CDR2 CELF2 CELSR1 CENPF CEP112 CEP170B CEP72 CERS6 CES5A CFAP20DC CFAP46 CFAP61 CFAP74 CFAP77 CFAP95 CFC1 CHCHD6 CHD5 CHD6 CHFR CHLSN CHRDL2 CHRM3 CHST13 CHST15 CHST8 CHURC1-FNTB CIDEA CLCA2 CLCN5 CLCNKB CLDN12 CLDN14 CLEC16A CLEC17A CLEC18A CLN8 CLPTM1L CLXN CLYBL CMSS1 CMTM7 CNNM4 CNOT1 CNTNAP2 CNTNAP3B COA1 COG1 COG5 COL18A1 COL1A2 COL20A1 COL22A1 COL23A1 COL27A1 COL4A2 COL4A4 COL5A1 COL8A2 COLEC12 CPLX2 CPNE4 CREBBP CRHR1 CROCC2 CRPPA CRTAC1 CSGALNACT1 CSMD1 CSNK1G2 CSRP3 CTNNA3 CTNND2 CUZD1 CYP1B1 CYRIA CYTH3 DAAM2 DAB1 DAB2IP DCBLD2 DCC DCLK2 DCP1A DDI2 DDR2 DEFB135 DENND1C DENND5B DEPDC4 DEUP1 DGKD DGKG DGKI DHCR24 DHRSX DIABLO DIP2B DIP2C DIPK1C DIRAS1 DIS3L2 DISC1 DLC1 DLG2 DLGAP2 DLGAP4 DMRT1 DNAAF5 DNAH17 DNAH2 DNAH5 DNAJC13 DNASE2B DNER DNM2 DNMT3L DOCK1 DOCK10 DOCK2 DOCK8 DPEP3 DPP10 DPP6 DPT DRAXIN DRC11 DRC11L DRC3 DRC9 DSCAM DTNB DTX2 DUSP22 DUSP29 DUSP8 DUSP9 DYM DYNC2I1 DYRK1A DYSF ECE1 EDIL3 EEIG1 EFL1 EFR3B EGF EGFR EGLN3 EHMT1 EIF2AK4 EIF4G1 EIF4G3 EIPR1 ELF5 ELK3 ELL ELMO1 EML1 ENTREP2 EPB41L4A EPB41L4B EPHA7 EPHB2 ERCC1 ERG ERICH1 ERMP1 ERP44 ERRFI1 ESPNL ESR1 ESRRB ETV3L ETV6 EVI5L EVPLL EXD3 EXOC4 EXOC6B EXT2 EYA1 EYS EZH2 F13A1 FAAP20 FAF1 FAIM2 FAM135B FAM13B FAM185A FAM20C FAM241B FAM3B FAM53A FAM81A FAM90A12 FANCA FANK1 FARP1 FAT3 FBLN2 FBN1 FBN2 FBP1 FBXL7 FBXO25 FGF12 FGF3 FGF9 FGFR1 FGR FHAD1 FHOD1 FHOD3 FILIP1 FKBP8 FLT1 FLT3 FLT4 FMN2 FOXK1 FPGT-TNNI3K FRMD1 FRMD3 FRMD4A FRMD4B FRMPD2 FSTL4 FTCD FUT8 FZR1 GABBR2 GABRB3 GABRG3 GAK GALNT10 GALNT17 GALNT9 GALNTL6 GAS7 GBP5 GCNT3 GDF2 GFUS GGTLC3 GHRHR GIPC2 GJB3 GLB1L2 GLB1L3 GLI2 GLIS3 GMDS GNA14 GNG2 GNG4 GNGT1 GOLGA2 GOLM1 GP6 GPA33 GPAT4 GPC5 GPD1L GPR141 GPR83 GPT2 GRAMD4 GRB14 GREM2 GRHL2 GRHL3 GRIA1 GRID1 GRID2IP GRIK3 GRIK4 GRIN2B GRK1 GRK4 GRK7 GRM1 GRM2 GRM8 GRWD1 GSE1 GSG1L2 GSTP1 GUCY2C GXYLT1 HACL1 HDAC4 HDAC9 HECTD4 HELB HERC2 HES4 HFM1 HHLA1 HIP1 HIPK2 HIVEP3 HJURP HK1 HLA-B HMCN1 HNMT HOMER2 HOPX HPCAL1 HRAS HS1BP3 HS6ST3 HSPA12B HSPA9 HTR7 HTRA1 HTRA3 HUS1 HYDIN IBA57 ICA1 IGF2BP2 IGSF11 IL17RA IL1R2 IL1RAPL1 IL1RN IL2 IL3RA INPP5A INVS IPO11 IPO7 IQCJ-SCHIP1 IRGM ISOC2 ITGA8 ITGB1 ITGB3BP ITIH1 ITPK1 IWS1 IYD JRKL JUP KANSL1L KATNAL1 KAZN KBTBD11 KCNB2 KCNC1 KCND3 KCNIP1 KCNJ15 KCNJ5 KCNJ6 KCNK1 KCNK13 KCNMA1 KCNN3 KCNQ1 KCNS3 KCP KCTD7 KHDRBS3 KIAA0319L KIAA1217 KIAA1549L KIF1A KIF26B KIRREL3 KLHDC8B KLHL29 KLHL31 KREMEN1 KRT16 KRT6B KRT73 KRTAP5-5 KSR2 L3MBTL4 LAMA5 LAPTM5 LARGE1 LBP LCE1C LDAF1 LDB2 LDLRAD4 LEMD1 LHPP LILRB4 LIME1 LINGO1 LINGO2 LKAAEAR1 LMF1 LMO1 LMTK2 LMX1A LOC102724197 LOXL2 LPA LPCAT1 LPIN1 LRBA LRIG1 LRRC15 LRRC20 LRRC4C LRRC7 LRRC74A LRRC8C LSAMP LUZP2 LY6E LYPD6B LYST MACF1 MAD1L1 MAL MAML2 MAN1B1 MAN2B2 MAP2K1 MAP4K2 MAP4K3 MAP7D1 MARVELD3 MAST2 MBD3L4 MBNL1 MBNL2 MBOAT2 MC2R MCC MCF2L MCRIP1 MECOM MECR MED12L MED16 MED27 MEGF11 MELTF METTL13 METTL16 METTL22 MGAT4C MGAT5 MGST1 MICAL1 MINAR1 MINK1 MLLT3 MLXIP MMP11 MORN1 MPP2 MPPED1 MRLN MRPL43 MRPS22 MRPS28 MS4A5 MSH3 MSI2 MSTN MT1G MTRES1 MTRF1 MUC2 MUC4 MUC5AC MYDGF MYL1 MYLK MYO10 MYO16 MYO5B MYOM2 MYRIP MYT1 NAALADL2 NADSYN1 NAE1 NALCN NAV3 NCAM2 NCLN NCOR2 NEB NEDD4 NELFB NEUROD2 NFAM1 NFASC NFATC1 NFE2L2 NFIC NGEF NINL NKAIN2 NKD2 NLRP1 NLRP4 NME7 NME9 NMNAT3 NMRAL1 NOC4L NOPCHAP1 NOS1 NOVA2 NPAP1 NPAS1 NPAS2 NPBWR2 NPHP4 NRAP NRF1 NRG3 NRXN1 NSDHL NSG1 NSUN3 NTF3 NTM NTN1 NTNG1 NTRK2 NTSR1 NTSR2 NUP93 NWD2 NXN NYAP2 OBI1 OPCML OPN1SW OR10S1 OR1J4 OR2T3 OR2T4 OR4K3 OR4N2 ORC6 OSBPL10 OSMR OTOF OVOL1 P3H2 PACRG PACS2 PALLD PARD6G PARN PARVA PARVB PARVG PATJ PCBP3 PCCA PCDH9 PCDHA1 PCMT1 PCMTD2 PCNT PDCD6 PDE4B PDE4D PDLIM4 PDP2 PECAM1 PEPD PGBD5 PGPEP1 PHKB PIAS4 PIGR PIGX PISD PIWIL3 PKD1L2 PKHD1 PKIB PKNOX2 PKP2 PKP4 PLA2G4E PLCL1 PLCL2 PLCXD1 PLCXD3 PLD5 PLD6 PLEKHD1 PLEKHG4B PLEKHG5 PLEKHM2 PLEKHN1 PLPP3 PLXNA4 PNMA5 PNMA8B PNPLA7 POC1A POLA1 POLN POMK POMT2 POU6F2 PPARA PPM1E PPP1R13L PPP1R14C PPP1R36 PPP1R9A PPP2R2B PPP2R2C PPP2R3B PPP2R5B PPP4R4 PRDM16 PRIMA1 PRKAG2 PRKAR1B PRKAR2B PRKCA PRKCE PRKCZ PRKG1 PRKN PRLHR PRMT8 PROCA1 PROM1 PROS1 PRR5 PRSS27 PRTG PSPN PSTPIP2 PTGER2 PTGIS PTK2B PTPRD PTPRF PTPRH PTPRM PTPRN2 PTPRT PTPRU PTS PUS10 PVALEF PXDN PXDNL PXMP4 PXN PXYLP1 PYROXD2 QTGAL R3HCC1 RAB11FIP3 RAB3C RAB40B RAB40C RAB4B RAB6B RABGAP1L RAD21L1 RAD51B RALB RALGAPA2 RAPGEF4 RASA3 RASAL1 RASAL2 RASGEF1B RBFOX2 RBFOX3 RBM19 RBM20 RBPMS2 RECK REDIC1 REG4 RETREG1 RFX4 RFX8 RGS3 RGS9 RHD RIC1 RIMKLB RIN2 RNASE10 RNF126 RNF169 RNF20 RNF213 RNF4 ROBO1 ROR2 ROS1 RPH3A RPH3AL RPS14 RPTOR RPUSD1 RRP1 RTN4RL1 RUBCN RUFY4 RUNX2 RYK RYR1 SAP130 SARDH SART1 SBK2 SCD5 SCN3B SCN8A SCNN1B SDCCAG8 SDK1 SDK2 SDR9C7 SEL1L2 SEMA4D SENP7 SERINC2 SERPINA12 SERPINA3 SERPINB7 SERPINE2 SETBP1 SFI1 SFRP1 SFSWAP SGO2 SGSM1 SGSM2 SH3BP2 SH3RF1 SH3YL1 SHANK1 SHANK2 SHANK3 SHC2 SHC3 SHISA9 SHROOM2 SHROOM3 SIGIRR SIGLEC12 SIPA1L2 SLC10A7 SLC11A2 SLC12A7 SLC14A1 SLC14A2 SLC16A3 SLC25A25 SLC26A9 SLC29A4 SLC30A10 SLC30A4-AS1 SLC33A2 SLC35B4 SLC35F3 SLC38A5 SLC39A2 SLC45A1 SLC66A2 SLC6A18 SLC6A3 SLC6A6 SLC8A3 SLC9A3 SLC9B1 SLIT1 SLIT3 SMAD7 SMARCA2 SMCO2 SMIM22 SMIM23 SMLR1 SMOC2 SMTNL2 SMYD3 SNTG2 SNX25 SORBS2 SORCS2 SORL1 SP140 SPARC SPATA16 SPATA3 SPATC1 SPATC1L SPATS2 SPEG SPIDR SPOCK1 SPOCK3 SPRED1 SPSB3 SRBD1 SRGAP2 SRPK1 SRRM2 SS18 ST18 ST3GAL1 STAG1 STARD9 STEAP1B STK3 STK32C STOX2 STPG2 STRN STUM SUGP2 SUMF1 SUPT3H SUSD4 SUSD6 SV2C SVBP SWAP70 SYCP1 SYNDIG1 SYNJ2 SYPL1 TACC1 TACC2 TAF4 TAFA1 TAFA4 TAFA5 TAGLN3 TANC2 TBC1D22A TBC1D32 TBC1D3C TBC1D5 TBCA TBCE TBCK TBPL2 TBX2 TBXAS1 TC2N TCAIM TCERG1L TCF20 TECPR1 TENM2 TENM3 TENM4 TERT TEX9 TFDP1 TFF3 TGIF1 THAP4 THBS4 THSD4 THSD7B TIAM1 TJP1 TK1 TLL1 TLL2 TLR5 TMCO5A TMEM120B TMEM132B TMEM132C TMEM132D TMEM132E TMEM163 TMEM175 TMEM178B TMEM181 TMEM232 TMEM239 TMEM242 TMEM255B TMEM263 TMEM74 TMEM8B TNFRSF18 TNFSF4 TNNI1 TNNT3 TNRC6A TNRC6C TNS1 TOGARAM2 TOP1MT TOR1AIP2 TP53I11 TP53I3 TPK1 TPO TRABD2A TRABD2B TRAM1 TRANK1 TRAPPC12 TRIM11 TRIM58 TRIML1 TRIO TRPC6 TRPC7 TRPM1 TRPM3 TRPM4 TRPV1 TRPV6 TSC22D1 TSNARE1 TSPAN18 TSPAN5 TSPAN9 TSPY10 TTC28 TTC34 TTF1 TTLL11 TTLL8 TTYH1 TTYH2 TUBB2B TUBGCP3 TUBGCP4 TUBGCP6 TULP3 TWIST2 TXNRD2 TYK2 TYW1B U2SURP UBAP2 UBE2G2 UBE2QL1 UCN3 UIMC1 UNC13C UNC5D UQCC1 UQCRFS1 USP11 USP17L12 USP17L19 USP42 VAV2 VIPR2 VPS13B VPS26C VPS39 VRK1 VSIR VSNL1 VTI1B VWA8 VWC2 WDFY2 WDFY4 WDPCP WDR25 WDR62 WDR91 WFDC1 WFS1 WIPF3 WNT5B WNT6 WNT7B WTIP XIAP XPR1 ZBTB42 ZBTB7C ZC3H11D ZCCHC2 ZCCHC24 ZDHHC14 ZDHHC15 ZDHHC20 ZFP30 ZFYVE16 ZFYVE9 ZMAT4 ZMIZ1 ZNF124 ZNF16 ZNF236 ZNF333 ZNF407 ZNF516 ZNF521 ZNF536 ZNF580 ZNF618 ZNF648 ZNF658 ZNF675 ZNF717 ZNF718 ZNF768 ZNF804A ZNRF2 ZRANB3 ZZEF1
Column: jitc-13-9-s007.xlsx-Sheet1-Unnamed_1

Genes (64): ABCC4 ADAM9 ADGRG1 AFG2A AGAP1 AGRN APBA1 ATP12A B3GAT1 CACNA1D CCDC39 CD74 CMSS1 DCLK2 DDR2 DENND5B DHCR24 DUSP8 EPB41L4A EPB41L4B FGR FRMD4B GLB1L2 GLI2 GOLM1 GPR141 IL3RA ISOC2 ITGA8 ITGB1 KBTBD11 KCNK1 KCNK13 KCNMA1 KREMEN1 LYPD6B MBOAT2 MED12L MT1G MYLK NOVA2 NSDHL NTRK2 OSBPL10 OTOF PALLD PCBP3 PLD6 PPP2R2B PPP4R4 PRKCE PROS1 PTPRM RBFOX2 SH3RF1 SLC35F3 SPOCK1 STEAP1B STK3 TERT TMEM178B WFDC1 WFS1 WNT5B
Column: jitc-13-9-s008.xlsx-Sheet1-Supplementary_Table_8_Overlap_genes_between_mRNA-up_and_H4K20me1-decre_---

Paper: PMC12519333
